Paper: PMC9564244
Gene lists read by software from the paper's tables and supplementary files (Rummagene). Names were converted to human gene symbols, whatever the organism studied; row order is not kept.

Column: 12876_2022_Article_2510.nxml--Gene
Caption: coefficients of each identified DEG were then used to form the nine-gene model (Table **3**)  LASSO regression results. Genes selected by the LASSO logistic regression, with the estimated coefficients and odds ratioMYOCDGHRLSCRG1TYRP1LYPD6BTHBS4TNFRSF17SERPINB2NEBL
Genes (9): GHRL, LYPD6B, MYOCD, NEBL, SCRG1, SERPINB2, THBS4, TNFRSF17, TYRP1

Column: 12876_2022_2510_MOESM3_ESM.csv--Unnamed_7
Caption: the later-stage group of the TCGA dataset (Fig. 2A) while 74 upregulated genes and **3**  Additional file 3: Table S3. Detailed information of the 22 overlapped DEGs
Genes (22): ADH1B, ANK2, ATP4B, C1QTNF7, CCL19, CHRDL1, CXCL8, GHRL, HHIP, KCNE2, LYPD6B, MS4A1, MYOCD, NEBL, PLN, SCRG1, SERPINB2, TFF1, THBS4, TMEM100, TNFRSF17, TYRP1
